Paper: PMC4071286
Source: Rummagene, which extracts columns of genes from supplementary tables. Genes are given as human symbols even where the study used another organism, and not in the table's order.

Column: v1.xml-Table_1-Gene
Genes (13): VEGFA EGFR CTNNB1 FGF19 PTEN BRAF JAK1 TTN CCND1 PIK3CA NFE2L2 ARID1A TP53
